Paper: PMC8501581
Source: Rummagene, which extracts columns of genes from supplementary tables. Genes are given as human symbols even where the study used another organism, and not in the table's order.

Column: 13287_2021_Article_2594.nxml--BM-MSCs-1
Caption: or BM-MSCs into the culture medium using a membrane-based human cytokine antibody array containing **1**  Relative levels of cytokines in conditioned medium of BM-MSCs and iMSCs analyzed by cytokine array analysisCytokineTIMP-2TIMP-1IL-8IGFBP2MCP-1IGFBP6uPARBDNFsTNFRIIGFBP4
Genes (6): CCL2, IGFBP6, IL6, TIMP1, TNFRSF11B, VEGFA

Column: 13287_2021_Article_2594.nxml--iMSCs_409B2_-1
Genes (6): CCL2, IGFBP6, IL6, TIMP1, TNFRSF11B, TNFSF14

Column: 13287_2021_Article_2594.nxml--Unnamed_7
Genes (6): ANG, BDNF, CCL2, IGFBP2, IGFBP6, TIMP1

Column: 13287_2021_Article_2594.nxml--Unnamed_9
Genes (6): BDNF, CCL2, IGFBP2, IGFBP4, IGFBP6, TIMP1
